Source: Rummagene, which extracts columns of genes from supplementary tables. Genes are given as human symbols even where the study used another organism, and not in the table's order.

Genes (356): LRTOMT, SCCPDH, ACAT2, EZH2, MCEE, ADO, MAOB, ECHS1, HGD, ABAT, ADSL, PAOX, GSTCD, LGSN, COLGALT2, MCCC1, MTR, RIMKLB, ASH1L, PGAM4, ETNPPL, DDC, PGAM2, MTAP, P4HA1, ADI1, CKMT1B, DDO, KYAT3, ACADSB, PRDM7, ALDH1B1, IVD, PSPH, ACSF3, CPS1, GSTA5, GCSH, TYRP1, TPH2, GSR, DBH, RIMKLA, ADH1C, GSTZ1, TST, CAD, PRDM2, SAT2, HAGHL, KYNU, OGDHL, IL4I1, PSAT1, PNMT, MRI1, SMOX, PLOD2, AOC3, OGDH, AADAT, ASL, GCAT, ALDH5A1, GFPT1, ADH6, GPX6, HIBADH, ALDH3B1, GNMT, MAT2A, CBS, MSRB3, HNMT, KMO, CNDP1, AUH, ACY1, NOS2, BCAT2, NOS1, ASMT, ADSS1, ADH1A, SETD1B, SHMT2, SAT1, PRDM6, HADHB, BBOX1, ALDH7A1, GSTA3, MSRB1, EHMT1, PYCR1, AGPS, NOS3, ADH4, GSTM3, ALDH3A2, GSTO1, MPST, GSTM4, HIBCH, PPAT, MLYCD, GPX7, SETDB2, GAMT, NFS1, MIF, ARG1, GLDC, BCAT1, BCKDHB, COLGALT1, GPX2, ALDH1A3, AHCYL2, SUV39H1, ARG2, ACY3, AOC2, MDH1, PRODH2, GPT2, UROC1, CARNS1, PCBD1, ACAA1, PYCR3, GSTO2, UPB1, CDO1, DLST, CARNMT1, SRM, DPYD, IDO1, MAT2B, DCT, GLYCTK, AMACR, AOX1, OXCT1, ACADM, ADH5, ASPG, AASS, HMGCL, TAT, ALDH4A1, CYP1B1, GPX5, AMDHD1, HAGH, GLS2, MSRA, CKMT1A, OTC, COMT, SARDH, L3HYPDH, PCCB, LDHAL6B, SETDB1, AACS, CKMT2, SDSL, GSTK1, DGLUCY, IDO2, ASRGL1, DNMT3A, ADH1B, GPX3, HYKK, GLS, SETD2, PAH, KMT5C, MCCC2, GFPT2, CYP1A2, SETD3, ALDH9A1, GATM, CYP1A1, SRR, AHCY, APIP, AASDHPPT, KYAT1, AASDH, NSD1, PCBD2, KMT2C, ADH7, INMT, SETD1A, NSD3, BHMT, CAMKMT, PYCR2, ALDH6A1, AGMAT, GPX4, TPH1, GOT2, EHMT2, OXCT2, PIPOX, TH, HADHA, DMGDH, TYR, MGST1, GSTP1, ALDH18A1, SETMAR, SUOX, PRDM9, ADSS2, KMT2B, THNSL2, CRYM, LDHA, PCCA, TDO2, FAHD2A, GCLC, CHDH, SETD7, PLOD1, GRHPR, ALDH3B2, BPGM, GPX8, GSTA2, NAGS, PHGDH, ALDH3A1, HMGCS1, SEPHS1, THNSL1, GCLM, GPT, KMT5B, GSTM2, GLUL, FAHD2B, CSAD, DBT, GPX1, ACMSD, GCDH, SDS, HMGCS2, GLYAT, PRODH, HDC, ACAA2, SATL1, ENOPH1, TPO, MDH2, CKB, LDHAL6A, AANAT, GLUD1, GADL1, PCYOX1, SEPHS2, FAHD1, P4HA2, AFMID, ASNS, KMT2A, GSTM1, ALAS1, LDHB, BCKDHA, EZH1, LDHC, DNMT1, ACADS, PGAM1, GLUD2, SHMT1, DPYS, KMT2D, ASPNAT, AMT, HPD, ASS1, LAP3, ODC1, EHHADH, GSTA4, KMT5A, MSRB2, BHMT2, CTH, ALAS2, MAT1A, SUV39H2, OAT, MGST3, CKM, AMD1, ACAT1, AGXT, MGST2, DNMT3B, GOT1, HPDL, ALDH2, DLD, ASNSD1, AGXT2, HAAO, HADH, GSTM5, MAOA, PHYKPL, NIT2, HOGA1, P4HA3, HSD17B10, FAH, GSS, ASPA, SCLY, ACAD8, PCYOX1L, DOT1L, CAT, GSTT2, GAD1, HMGCLL1, HACL2, DAO, AMDHD2, AHCYL1, FOLH1, GAD2, CNDP2, MMUT, TMLHE, HAL, GSTA1, NSD2, FTCD, PLOD3, KMT2E, SMS
Column: Table_1.xlsx-Table_S1-Table_S1_358_Amino_acid_metabolism-related_genes
Caption: total of 360 amino acid metabolism-related genes (AAMRGs) were acquired from previous work ( **Table S1**)  Click here for additional data file

Genes (1039): SELE, TMEM45A, ADAMTS4, TACR2, CHST15, CD8A, INHBA, TCF4, JCAD, MAF, EHD2, CTHRC1, NOX4, DACT1, SRGAP2, LATS2, HLA-DMB, PTPRU, ETV1, BLOC1S1, PPP1R14C, CRYAB, AMACR, SULF1, RIGI, COL5A2, DDX60, TSPAN6, NFAM1, ARMCX1, HAPLN3, IFI44L, PLK2, SIGLEC14, SHANK3, GNG5, SGK2, TBX10, AHNAK, LYPD8, ARHGAP30, TNFAIP2, LY6G6D, CCL2, SPOCK1, MXRA8, MMP19, SPP1, TREM2, ANGPTL1, CLEC5A, PRR16, PODXL, HLA-DRB5, SLC30A2, IGFBP5, PLXDC2, FBN1, FRMD6, CSF1, FYB1, NKG7, BEX2, SIGLEC9, CACNA1H, CYTH4, SYT11, TPM2, SLC26A3, TSPYL5, FSTL1, LOXL2, VMO1, KIF26B, MFGE8, ENDOG, SERPINE1, PRELP, APOE, RGS2, MXRA7, TNNC2, ROR1, OXGR1, COL6A1, LSP1, NRP2, UBASH3B, SLA, BCL2A1, SECTM1, ROBO1, AIFM3, CKB, DYSF, CCDC80, CYTIP, HLA-DPB1, ADGRL4, NDUFS7, TWSG1, SMIM22, CA4, RAB5IF, CD37, RUNX2, CAVIN1, MOGAT2, CYP2W1, KIRREL1, RAB8B, DPT, BBX, CSDC2, LRATD1, C14orf132, HLA-DOA, TIE1, TMEM63C, PRR15, SSC5D, MAP1B, GIMAP8, SLC41A1, TRERF1, BGN, HLA-DRB1, CCN1, STAB1, UPK3A, SFRP4, MAP1A, ALOX5AP, MRAS, FABP1, VSTM4, TNXB, VCAN, FERMT2, FZD4, A2M, HTRA1, SDR16C5, PTGIS, GPR15LG, MFAP5, GGT5, THBS4, ITGBL1, APOL4, MS4A6A, MGAM2, HLA-DQA2, PLEK, VIP, MYO5A, COL18A1, FLNA, RGS1, GIMAP6, BHLHE41, S1PR1, CXCR4, NLGN2, OGN, AQP9, MYCT1, BNC2, DEFB1, ITGAL, TRIM22, CD74, MGP, ITGB2, CDH11, CHI3L1, HSD11B1, FMC1, MFAP4, CD4, MSR1, TWIST1, SYNPO2, SYNE1, HCK, MAB21L2, CD300E, PLXND1, ENO2, KIFC3, PIGZ, FAM20C, SERPING1, GLT8D2, VSIG4, DES, ITGAX, WAS, FSCN1, FDCSP, MITF, GLI2, SYNM, LAMA4, NCF2, IHH, C1S, PDLIM3, UGT2A3, PALMD, PIK3AP1, CASQ2, HLA-DPA1, FPR1, MNDA, TLR1, DNAAF9, CCDC69, SPON1, SERPINB5, MUC17, COL14A1, CD109, PTPRM, GASK1B, RAMP1, ATP2B4, TYMP, COL5A1, COL8A1, VWF, ZG16, TFAP2A, MRGPRF, CFL2, CAPS, COLEC12, PPFIBP1, CALCRL, ADAMTS1, SPMIP5, MEDAG, ITGAM, PLCL2, CXCL9, PNMA1, FGFR1, CXCL5, C3AR1, BICC1, POSTN, KIAA1549L, MOXD1, C1QB, RNF43, AQP3, TRIB2, COL10A1, PLAAT4, MS4A4A, PDGFRL, PTGS2, MCTP1, ABLIM3, SLC22A11, CLIP3, PRRX1, GPC6, MOGAT3, MIB1, SSPN, CD248, CNN1, ANP32E, NID2, CXCL11, ISM1, BTK, NOX1, NLRP1, TMOD1, CILP, SDC2, TNS1, SPARCL1, FOXC1, LYZ, AREG, ABCA3, QKI, ULBP2, PNLIPRP2, PTAFR, PMP22, SAMSN1, PRAP1, CSF3R, STYXL2, ECM2, CRISPLD2, VEGFC, SIRPA, DEPP1, MEP1A, TOMM5, MAOB, COL16A1, ITGA5, TYROBP, UBE2E2, FAM3D, CDHR1, WASF1, MUC12, ADGRA2, ACKR1, CFTR, UCHL3, KLHL5, HTRA3, GPX8, NICOL1, CDX2, ZNF521, STAT1, TPST1, OLR1, LAMB2, BIRC3, CYP2B6, MSRB3, CXCL8, RFTN1, FNDC1, CDK14, FCGR2A, MAPK11, LUM, PHLDB2, LOX, LZTS1, HRH2, SLFN5, KRT23, SRPX, VNN1, PILRA, FOXD2, UST, ZNF532, MTCL1, QPCT, EVI2B, AHNAK2, AKAP12, NR3C1, ESPN, MYL9, DCBLD2, MYH10, COL5A3, ELK3, ARSL, CTIF, CAVIN2, FMOD, PIK3R5, FGF7, C7, ANTXR2, SLC39A4, MS4A7, OSBPL8, CTSK, CCL4, LAIR1, PTPN14, AXL, ADAM8, FLT1, CLIC2, PLA2G7, CCL8, SGCD, RNF144A, CLMP, HSD17B14, LCP1, KCTD12, GPA33, EPHA4, DCN, GNG2, SYNE4, CLEC7A, ISX, RAB27B, ST6GALNAC5, LEFTY1, MAFB, ARSI, LHFPL7, NTM, SLC39A5, HIP1, NFATC1, RBP2, HOXC6, C11orf86, PDGFRB, SLIT2, FGL2, SELL, APCDD1, IL2RA, IRAG1, ATP5MF, FOXJ1, CSF1R, SMCHD1, CIITA, FBLN2, MARCO, CPXM2, LRRC25, CCL5, GAS1, CCR5, H2AJ, SNX10, CAV1, SGMS2, C4BPA, HAND2, PPP1R16B, MSN, RNF144B, TNFSF4, EPYC, ALOX15B, CMKLR1, SYNDIG1, OSCAR, CXCL10, CSGALNACT2, NXPH4, PLEKHO1, HK3, STON1, AMOTL1, CD34, VGLL3, RASL11A, ID1, COL11A1, EVX1, CCL4L1, TIMP3, MYH11, HMGCS2, KRT20, BCL6B, FGFR2, PCOLCE, ZEB2, SAMD4A, ARHGEF6, BCL6, ASPN, IL18BP, PRKAR2B, TREM1, CHRNA3, COL7A1, GZMA, PPP1R12B, PARP14, CD36, GPR183, IKBIP, RPS10, PRKD1, IFI16, CNTNAP1, ADAM12, TMEM160, NXN, APOC1, BEX4, HOXB9, ATP8B2, EVL, RAB32, DLC1, SLAMF8, PLA2G2D, REN, GJA1, LILRB1, SRGN, ICAM1, SIGLEC10, FBXO32, DDR2, COL1A1, LMCD1, RGS16, NUAK1, MEIS1, PLXNC1, NME2, FIBIN, PIGR, CXCL13, JAM2, TIMP2, COL8A2, RESF1, PPP1R14D, CRYBG3, UCHL1, SFRP2, C3, SLFN11, COL4A1, DUOXA2, HAVCR2, XAF1, ITLN1, F2R, GPR68, GPX3, WWTR1, MMP13, C1orf162, RASA3, RNF186, TNC, CYRIA, TGFB1, FRMD1, GBP4, COL6A3, SCG2, CLCA1, FAM20A, EVC, VSIG2, THBS2, CYBB, OMD, DPYSL2, SERPINF1, QPRT, LCK, PKD2, LY96, IFI44, CEBPA, ACTG2, HIF1A, FTH1, HOPX, WIPF1, FHL1, SAMD9, ETS1, AXIN2, HSPG2, FOLR1, GPR176, PLIN4, CYP7B1, SEMA6B, BOC, IGFBP3, PDLIM7, LHFPL6, RBMS1, GIMAP4, FBXL7, GBP2, BST2, SLC39A2, HSD11B2, RUNX3, DDC, LILRA6, ANOS1, TMEM238, SNAI2, CLIC4, ALDOA, COL4A2, FPR3, DPYD, SPART, GZMH, PLEKHO2, TMEM176A, CEL, SFRP1, AIF1, PTPRC, CCL20, DOCK4, FAM3B, TSHZ2, TMEM252, THBD, DOCK10, GBP5, GFPT2, GEM, CHRDL1, RAI14, ANGPTL2, OLFML2B, RUBCNL, PHGR1, CLEC4E, IFI6, TMEM47, MX1, CLDN18, MUC5B, ADGRE2, PLN, NAT2, FGR, LGI2, HLA-DQA1, CDR2L, ACTA2, LCP2, FLNC, SPHK1, MMRN2, ADGRF5, WWC2, TRPS1, GNLY, LILRB3, ERP27, OSR2, CCN4, MEIS2, PDCD1LG2, LAPTM5, ABCA1, UGT2B17, C1QC, RARRES1, CTSO, MMRN1, ANKRD12, VCAM1, C3orf80, ADAMTS2, OLFM4, MRC1, CFH, ALOX5, ANGPTL4, CDKN2B, MYLK, SLC37A2, CLIP4, APOL3, HEG1, GIMAP7, FABP4, CCR1, LRRC26, ATP10D, IL2RB, PLA2G2A, CEP170, GSPT2, PXDN, SAMD9L, CHST3, NNMT, CXCL14, VIM, LMOD1, CD86, LY86, S100A8, MEGF6, SELPLG, HCLS1, IL4I1, FAP, CHST11, BNIP3L, TNFAIP6, ITGA11, NXPE4, ADA2, CYP1B1, CEACAM7, CYBRD1, HLA-DMA, AKR1B10, EFEMP1, MPEG1, CSPG4, MXRA5, ZNF618, CLCA4, COL12A1, DPEP1, LILRB4, CACNA2D1, ADH1C, REG1B, CRIPTO, CCN2, AEBP1, RHOJ, PI15, BCAT1, ST3GAL1, IL1R1, GLIS2, ADGRG6, TGFBR3, COL3A1, COMTD1, CKMT2, PALLD, TM4SF4, SIGLEC1, SLC1A7, EMILIN1, IFIT3, HSPB7, SMIM32, FABP6, IL1RN, LAYN, LOC107987462, TPBG, LRRC8C, CTSL, GUCY1A1, LY6G6F-LY6G6D, GGH, AQP8, TGFB3, CD93, NOTCH3, SELENBP1, KLF9, ARHGAP5, FAM78A, EGR2, SLC13A2, NCKAP1L, THEMIS2, MRPL12, URAD, SPINK1, KCNMB1, EIF4EBP3, TMEM141, ARHGAP10, GAS7, FCGR3A, CREB3L1, OAS2, GALNT15, TLR8, LOC107987425, FCGR1A, ANO1, F13A1, CAV2, ARHGEF17, MRC2, PLA2G12B, GUCA2A, IL7R, DST, CD14, IL6ST, KLK10, CLU, IGF2, ANXA1, VAV3, PIWIL1, IFIT2, APOL1, LAMA2, PRAC1, FGFR3, C5orf46, ARHGAP31, IDO1, CERCAM, ENPP2, LTBP2, C3orf85, DOCK8, LRRC19, CPA3, EREG, GPNMB, PSD, KCNE4, RASSF5, SEMA3G, P4HA3, LCN2, DSG3, CWH43, SLIT3, TINAG, DEFA6, ROR2, MYRF, SPI1, IBSP, PCDH7, CD163, PPP1R18, CHP2, FYN, GUCY1B1, PIK3CD, CD55, ROCK1, RAB31, DKK3, PAM, ARMCX2, CD84, GABARAPL1, CALD1, CSF2RB, HSPB8, DOK2, TNFSF13B, CDH5, GBP1, FLI1, MDFIC, OLFML1, RASSF8, COL15A1, PLPP4, PRDM1, RSAD2, RNF125, SULT1B1, DBN1, CCL13, DUSP4, KCND3, CXCL12, TEK, PDGFC, PDF, VNN2, BAG2, PCBP1, CHRDL2, APLNR, CCL21, PRF1, FCER1G, GGT6, CCDC8, MMP1, SOCS3, IL6, TCEAL3, REG1A, MPDZ, PLCB4, CBX6, PRDM8, CTSW, GNB4, SPARC, TSHZ3, TENM3, JAM3, SLC2A3, PTPRD, HLA-DQB1, STAT2, SLC11A1, COPZ2, TRIM7, ROMO1, MS4A12, LIX1L, ZNF385A, FILIP1L, BASP1, TRNP1, C5orf52, MMP2, P3H3, SLC15A3, DPYSL3, FBLN5, SLC51B, NIBAN1, RSPO3, AOC3, CMTM3, GLI3, IL10RA, CCL18, PER1, NTSR1, COL6A2, ARL4C, MT2A, GNG4, DIP2C, GRM8, ITGA1, TFF2, MACF1, CD300A, FCGR2B, MRPL2, ATP5ME, SLC19A3, OSMR, CALB2, CCL19, DAPK1, ENPP3, LYVE1, ISLR, ZEB1, LOC107987457, POLR2I, ADAMTS12, PDE5A, MEOX2, SYNC, NEXN, POPDC2, TAGLN, RETNLB, DUOX2, LRRC15, GJA5, C1R, SMARCA1, JAK2, ACE2, SELP, ASCL2, FBLN1, THY1, JAZF1, LOC102725035, SLC7A2, SCD5, ZIC2, NRP1, APBB1IP, JPH2, SLC43A3, RXFP4, PDPN, TTPA, CCL4L2, NR1I2, ANTXR1, TUBB6, HLA-DRA, CLEC2B, ZNF683, SLC1A3, ITGAV, GREM1, COMP, PKLR, SDS, CHSY1, TIGIT, ANO9, SOX8, FN1, MMP14, DOCK2, AIM2, TNNT1, COL1A2, CLDN3, SLC2A8, ARNT2, CD53, DSE, C1QA, OXCT1, GPR143, MCC, MYOF, DNAJB5, A4GALT, ETV5, LCN15, PLAU, PLA2G4A, OSM, PECAM1, TLR2, ZNF469, IFIT1, NOTUM, MMP12, HUNK, FSTL3, RASSF2, PRDX5, UNC5B, MMP9, NOTCH2, STC1, MINDY2, SLC24A3, AKT3, LILRB2, STOM, PEAR1, TMEM119, C5AR1, TMEM200B, CD274
Column: Table_1.xlsx-Table_S2-Unnamed_1
Caption: total of 360 amino acid metabolism-related genes (AAMRGs) were acquired from previous work ( **Table S1**)  Click here for additional data file

Genes (60): IL4I1, NSD1, HACL2, HADH, ASH1L, MPST, OXCT1, IDO1, ADH1C, CYP1B1, P4HA1, AGMAT, KMT2D, CRYM, GPX3, PAH, DDO, ASL, KMT2C, HSD17B10, RIMKLB, ALDH1A3, COLGALT2, CDO1, P4HA3, CKB, LDHB, ACY1, DPYD, SETD7, GPX2, MIF, GAD1, BHMT2, DDC, SDS, MSRB3, BCAT1, PIPOX, AASS, AOC1, ADH1B, GPX8, AOC3, HPDL, COMT, ADH6, GFPT2, MAOB, HMGCS2, GLYCTK, HAAO, TST, AOX1, FAH, AMACR, CKMT2, GPT, AHCY, KMT2A
Column: Table_1.xlsx-Table_S3-Unnamed_1
Caption: total of 360 amino acid metabolism-related genes (AAMRGs) were acquired from previous work ( **Table S1**)  Click here for additional data file

Paper: PMC9630836
